Paper: PMC11636132
Source: Rummagene, which extracts columns of genes from supplementary tables. Genes are given as human symbols even where the study used another organism, and not in the table's order.

Column: main.nxml-Table_1-Gene
Genes (14): PNP, NME1, ADORA3, ALPL, ENTPD2, ADA, ADORA2A, BST1, NT5E, ADORA2B, AK1, AK2, ENPP1, ENTPD8
